Paper: PMC7831882 (part 1 of 4)
Gene lists read by software from the paper's tables and supplementary files (Rummagene). Names were converted to human gene symbols, whatever the organism studied; row order is not kept.

Column: Table_4.XLSX-Upregulated_PCGs-Ensembl_ID
Caption: 192, respectively. In this validation data, we identified 1676 DEGs and 13 dysregulated lncRNAs (**Supplementary Table 4**)  Click here for additional data file
Genes (1162): AAMP, AASDHPPT, AASS, ABAT, ABCD3, ABCF2, ABI2, ACAT2, ACOT7, ACP1, ACTL6A, ADD1, ADGRG1, ADH5, AGT, AHCY, AHCYL1, AK4, AK6, ALDH7A1, ALKBH2, ANAPC11, ANAPC13, ANAPC7, ANP32E, ANTXR1, ANXA6, AP1M1, AP2B1, AP2M1, APBA2, APBB1, APBB2, APC, APEX1, APOO, APP, ARF4, ARF5, ARHGEF26, ARL2BP, ARL4A, ARL6IP1, ARL6IP6, ARMCX1, ARMCX3, ARNT2, ARPC1A, ASNS, ASNSD1, ATCAY, ATF7IP, ATP1A2, ATP1B2, ATP5F1A, ATP5F1B, ATP5F1D, ATP5MC1, ATP5MF, ATP5MJ, ATP5PF, ATP5PO, ATP6V0E2, ATXN10, ATXN7L3B, AURKAIP1, B3GALNT1, B4GAT1, BAALC, BAD, BANF1, BBS2, BCAN, BCAT1, BCHE, BEX1, BEX2, BEX3, BICD1, BLCAP, BLVRA, BMERB1, BNIP3, BPGM, BRAT1, BRD3, BRD8, BRIX1, BSCL2, BSG, BTF3L4, BTG3, BUD23, BUD31, BZW1, BZW2, C11orf58, C12orf57, C19orf53, C1QBP, C3orf70, C8orf33, CADM2, CALD1, CALM3, CALU, CAMK2D, CAMLG, CAMTA1, CAPN2, CAPRIN1, CASC3, CASK, CASP2, CBX1, CBX3, CBX5, CCDC124, CCDC167, CCDC28B, CCDC82, CCDC90B, CCND2, CCNL2, CCT2, CCT3, CCT4, CCT5, CCT6A, CCT7, CCT8, CD151, CD24, CD320, CDC42EP4, CDCA7L, CDH2, CDH6, CDK16, CDK2AP1, CDK4, CDK6, CDKN2C, CENPX, CERS5, CFAP20, CFAP298, CFAP36, CFDP1, CHCHD2, CHCHD3, CHD7, CHID1, CHLSN, CHMP2A, CHN1, CHPF, CHTOP, CIAO1, CIAO2B, CIAPIN1, CKB, CLASP2, CLDN12, CLIC4, CLIP2, CLIP3, CLNS1A, CLPP, CLU, CNIH4, CNN3, CNOT7, CNPY2, COA1, COA3, COA4, COA5, COPB2, COPE, COPS3, COPS4, COPS6, COPS8, COPZ1, COQ9, CORO1C, COX20, COX6A1, COX6B1, COX6C, COX7A2, COX7B, COX8A, COXFA4, CPNE1, CPNE3, CPSF6, CPT1C, CREB5, CRIP2, CRIPT, CRKL, CS, CSE1L, CSNK1E, CSNK2A1, CSTF3, CSTPP1, CTNND2, CTTN, CUEDC2, CUTA, CXXC5, CYC1, CYCS, CYFIP2, CYP51A1, DAG1, DBI, DCAF13, DCAF7, DCAKD, DCHS1, DCTN2, DCTN3, DCTPP1, DCX, DDB1, DDX1, DDX41, DDX49, DDX56, DECR1, DENR, DGCR2, DGUOK, DHPS, DHX15, DHX30, DHX40, DHX9, DIABLO, DLD, DLGAP4, DLL1, DMTF1, DPF2, DPM1, DPP6, DRG1, DSCAM, DSTN, DTD1, DTNA, DTYMK, DUSP12, DYNC1LI2, DYNC2I1, DYNC2I2, DYNLL1, DYNLRB1, DYNLT1, EBNA1BP2, ECH1, ECSIT, EDNRB, EEF1E1, EFEMP2, EGR1, EI24, EID1, EIF1AX, EIF1B, EIF2S1, EIF3I, EIF4E, EIF4G1, EIF4G2, EIF4H, EIF5A, EIF6, ELOB, ELOF1, ELP5, EMC4, ENAH, ENO1, ENO2, ENOPH1, EPN2, EPRS1, ERAL1, ERGIC3, ERH, ERI3, ESD, ETV1, EWSR1, EXOC4, EXOC7, EXOSC10, EXT2, EXTL3, EZH2, F2R, F3, FABP5, FADS2, FAM110B, FAM120B, FAM168B, FAM221A, FAM32A, FAM3C, FARSA, FARSB, FASTK, FASTKD4, FBL, FBXO21, FDPS, FEM1C, FERMT2, FEZ1, FIBP, FIP1L1, FKBP3, FKBP9, FLNA, FMC1, FMC1-LUC7L2, FNBP1L, FREM2, FTO, FUBP1, FUS, FXYD6, FYN, FZD3, G3BP1, G6PC3, GABARAPL2, GADD45A, GADD45GIP1, GANAB, GAPDH, GARS1, GART, GCSH, GDAP1, GDI1, GET1, GET3, GFAP, GGCT, GGH, GLCCI1, GLO1, GLOD4, GLT8D1, GMNN, GNAS, GNG12, GNG2, GNG4, GNL3, GNPAT, GOLM1, GOT2, GPI, GPM6B, GPR37L1, GPRC5B, GPS1, GPSM2, GRIA2, GRIA3, GRIA4, GSTA4, GSTP1, GTF3C1, GTF3C6, H2AZ1, H2AZ2, HACD3, HARS1, HAT1, HDAC2, HDDC2, HDGFL3, HDHD2, HDHD5, HIGD1A, HIKESHI, HILPDA, HINT1, HMGB3, HMGCR, HMGN1, HMGN2, HMGN4, HNRNPA0, HNRNPA1, HNRNPA2B1, HNRNPAB, HNRNPC, HNRNPD, HNRNPH1, HNRNPH3, HNRNPK, HNRNPM, HNRNPR, HOPX, HPF1, HSBP1, HSD17B10, HSDL1, HSP90AB1, HSPA13, HSPA9, HSPB1, HSPBP1, HSPD1, HSPE1, HTATSF1, IARS1, IDH1, IDH3B, IFT22, IFT43, IFT52, IFT81, ILF2, ILF3, IMPDH2, ING3, ING4, INKA2, IP6K2, IPO9, ITGA7, ITGB8, ITM2C, ITPA, JAG1, JAM2, JAM3, JPT1, JUN, KANK1, KANSL2, KAT7, KDELR1, KDELR2, KEAP1, KIAA1191, KIDINS220, KIF1B, KIF21A, KIF3A, KIFAP3, KLC1, KLHDC3, KLHL7, LAMB2, LAMTOR5, LANCL2, LAPTM4B, LARS1, LDHB, LDLRAD3, LEPROTL1, LGALS3, LHFPL6, LIMA1, LMF1, LRP6, LRRC41, LRRC4C, LRRTM2, LRWD1, LSAMP, LSM12, LSM3, LSM4, LSM5, LSM7, LUC7L, LUC7L3, MAD2L2, MAGED1, MAGED2, MAGEH1, MAGI1, MAGI2, MALSU1, MAML2, MANBAL, MAP1B, MAP1LC3A, MAP3K13, MAP4, MAPK10, MARCHF6, MARCKSL1, MARS1, MATR3, MBOAT2, MCM2, MCM4, MCM7, MCRIP1, MCRS1, MDH1, MDH2, MEA1, MED10, MED24, MEIS1, METAP2, METRN, METTL1, METTL26, METTL2B, METTL3, METTL5, MFF, MIF, MKLN1, MLC1, MLF2, MLLT11, MMADHC, MOCS2, MORF4L1, MORN2, MPLKIP, MRFAP1, MRFAP1L1, MRPL12, MRPL13, MRPL14, MRPL15, MRPL20, MRPL28, MRPL3, MRPL32, MRPL36, MRPL37, MRPL4, MRPL42, MRPL47, MRPL50, MRPL51, MRPL9, MRPS14, MRPS24, MRPS26, MRPS33, MRPS34, MRPS35, MRPS6, MRPS7, MSANTD4, MSH6, MSI2, MSMO1, MT2A, MT3, MTCH2, MTHFD1, MTPN, MTX2, MYG1, MYH10, MYL6B, MYO10, NAA10, NABP2, NAE1, NAP1L4, NARF, NASP, NAXE, NCALD, NCBP2, NDFIP1, NDRG4, NDUFA11, NDUFA12, NDUFA13, NDUFA5, NDUFA6, NDUFA9, NDUFAB1, NDUFB10, NDUFB11, NDUFB2, NDUFB6, NDUFB7, NDUFB9, NDUFC2, NDUFS2, NDUFS3, NDUFS4, NDUFS5, NDUFS8, NDUFV2, NEK6, NELFCD, NFIA, NFIB, NFIX, NGRN, NHP2, NIPSNAP1, NIPSNAP2, NLGN1, NLGN3, NME1, NME4, NME7, NOC2L, NOL11, NONO, NOP56, NOP58, NOVA1, NPDC1, NPEPPS, NRBP1, NREP, NRSN2, NT5DC2, NUBP2, NUCB2, NUCKS1, NUCLEOLIN, NUDC, NUDCD3, NUDT21, NUP107, NUP42, NUTF2, NXT1, OCIAD1, OCIAD2, ODC1, OLA1, OLIG1, OLIG2, PA2G4, PAFAH1B3, PAICS, PAIP1, PAM, PAPSS1, PARK7, PARP1, PARP2, PCBP4, PCDH9, PCDHGB7, PCMT1, PCMTD2, PCNA, PCNP, PCSK1N, PDAP1, PDCD5, PDCD6, PDHB, PDIA4, PDIA6, PDLIM5, PDRG1, PDZD11, PEBP1, PEG10, PEMT, PFKM, PFN2, PGAP1, PGD, PGM1, PGRMC1, PHB1, PHB2, PHF14, PHGDH, PHLDA1, PHPT1, PHYHIPL, PID1, PIGF, PIK3R3, PILRB, PIN1, PIP5K1A, PJA1, PJA2, PKIG, PKM, PLAT, PLCG1, PLEKHJ1, PLOD2, PLPP3, PLPP5, PMP2, PMPCA, PMPCB, PNMA1, PNMA2, POLD2, POLDIP2, POLR2B, POLR2D, POLR2F, POLR2G, POLR2H, POLR2I, POLR2J, POLR2K, POM121, PON2, POP7, POR, PPIL1, PPM1G, PPME1, PPP1CB, PPP2CA, PPP2R1A, PPP2R2B, PPP5C, PRAF2, PRCP, PRDX2, PRDX4, PRDX5, PRELID1, PRELID3B, PREPL, PRKDC, PRKRA, PRMT1, PRMT5, PRPF3, PRPF31, PRPF6, PRXL2A, PSAT1, PSD3, PSIP1, PSMA1, PSMA4, PSMA7, PSMB1, PSMB4, PSMB5, PSMB6, PSMB7, PSMC1, PSMC3, PSMC5, PSMC6, PSMD1, PSMD11, PSMD13, PSMD14, PSMD2, PSMD4, PSMD6, PSMD8, PSME3, PSMG3, PSPC1, PSPH, PTBP1, PTBP2, PTGFRN, PTK2, PTMS, PTN, PTOV1, PTPRS, PTPRZ1, PTS, PUF60, PWP1, PYGB, PYURF, QTRT1, RAB13, RAB2A, RAB3IP, RAB6A, RABAC1, RAD51C, RAE1, RAF1, RALA, RAMP1, RAN, RANBP1, RBBP4, RBBP7, RBFOX2, RBM10, RBM28, RBM4, RBM4B, RBMX, RBP1, RCN1, RCN2, RDX, REV3L, RFC4, RFTN2, RGMB, RHBDD2, RHEB, RHOBTB3, RHOC, RHOJ, RIMKLB, RNASEH2A, RND3, RNF24, RNPS1, RO60, ROBO1, ROMO1, RP9, RPAIN, RPL7L1, RPRD1A, RRM1, RSF1, RSL24D1, RSPRY1, RTL6, RTL8A, RTL8C, RTN3, RUFY3, RUVBL1, RUVBL2, S100A16, S100B, SACS, SAE1, SARNP, SARS1, SBDS, SCAND1, SCD5, SCG3, SCG5, SCOC, SCRG1, SCRN1, SDC3, SDR39U1, SEC11C, SEC13, SEC61A1, SEC61B, SEC61G, SELENOW, SEM1, SEMA5A, SEMA6A, SEPTIN11, SEPTIN2, SEPTIN7, SERBP1, SERF1B, SERPINE2, SERPINH1, SET, SETD5, SF3B2, SF3B3, SF3B6, SFXN1, SGCB, SGCE, SGTA, SHISA5, SHMT2, SIGMAR1, SKA2, SKP1, SLC16A1, SLC1A2, SLC25A4, SLC30A9, SLC35B1, SLC35B2, SLC35F1, SLC37A3, SLC38A1, SLC39A3, SLC39A6, SLC3A2, SLITRK2, SMARCA1, SMARCA4, SMARCB1, SMARCC2, SMARCD1, SMARCE1, SMS, SNAPIN, SNRNP200, SNRNP25, SNRNP27, SNRNP40, SNRPA1, SNRPB, SNRPB2, SNRPC, SNRPD1, SNRPD2, SNRPD3, SNRPE, SNRPF, SNRPG, SNRPN, SNU13, SOD1, SORBS1, SOX2, SOX4, SOX8, SPAG16, SPAG9, SPARC, SPARCL1, SPCS2, SPECC1, SPRED2, SPTAN1, SPTBN1, SREK1, SRI, SRP72, SRP9, SRPK2, SRPRB, SRR, SRRT, SRSF1, SRSF3, SRSF6, SS18, SSB, SSBP1, SSBP2, SSR2, SSRP1, ST7, STARD3NL, STIP1, STMN1, STMN3, STMP1, STOML2, STRAP, STXBP1, SUB1, SUCLA2, SUCLG1, SUGP2, SUMO1, SUMO2, SUN1, SUPT16H, SUPT5H, SV2A, SYNCRIP, SYNE2, SYT11, TAF6, TAF7, TAF9B, TANC1, TARDBP, TARS1, TAX1BP1, TBCA, TBCB, TCAF1, TCEA1, TCEAL4, TCEAL7, TCEAL9, TCERG1, TCF12, TCF4, TCP1, TCTN1, TERF2IP, TFG, THAP5, THYN1, TIA1, TIMM13, TIMM17A, TIMM21, TIMM22, TIMM44, TIMM50, TIMM8B, TIMP1, TLE5, TMED4, TMEM106B, TMEM106C, TMEM147, TMEM14A, TMEM255A, TMEM263, TMEM59L, TMEM9, TMEM97, TMPO, TMX2, TNC, TNPO2, TOMM20, TOMM5, TP53, TP53BP1, TPGS2, TPI1, TPM1, TPST1, TRA2A, TRAF4, TRAP1, TRIAP1, TRIB2, TRIM24, TRIM37, TRIM9, TRIO, TRO, TSC22D1, TSFM, TSN, TSPAN13, TSPAN3, TSPAN7, TSPYL4, TTC3, TTYH1, TUBA1A, TUBA1B, TUBB2A, TUBB2B, TUBB4B, TUBG1, TUFM, TWF1, TXLNA, TXN, TXN2, TXNDC17, TXNL1, TYMS, U2AF1, UBA1, UBAP2L, UBE2D4, UBE2E3, UBE2I, UBE2N, UBL5, UCHL1, UGDH, UNG, UPF3A, UQCRC1, UQCRFS1, UQCRH, UQCRQ, USP1, USP10, USP11, USP22, USP5, VBP1, VCAN, VDAC1, VDAC3, VEZF1, VGLL4, VIM, VMA21, VPS25, VPS45, VPS72, VTA1, VXN, WASL, WDR18, WDR54, WDR6, WDR83OS, WLS, WSB2, WSCD1, XPO5, XPOT, XRCC5, XRCC6, XRN2, XTBD1, YAE1, YBX1, YEATS4, YIPF3, YTHDF2, YWHAE, YWHAG, YWHAQ, ZBTB20, ZC3H15, ZCCHC17, ZDHHC4, ZEB1, ZFR, ZKSCAN1, ZNF138, ZNF146, ZNF195, ZNF22, ZNF253, ZNF254, ZNF260, ZNF286A, ZNF3, ZNF302, ZNF43, ZNF460, ZNF462, ZNF493, ZNF512, ZNF532, ZNF559, ZNF568, ZNF626, ZNF664, ZNF680, ZNF91, ZNF92, ZNHIT1

Column: Table_4.XLSX-Upregulated_PCGs-gene_short_name
Caption: 192, respectively. In this validation data, we identified 1676 DEGs and 13 dysregulated lncRNAs (**Supplementary Table 4**)  Click here for additional data file
Genes (1184): AAMP, AASDHPPT, AASS, ABAT, ABCD3, ABCF2, ABI2, ACAT2, ACBD6, ACLY, ACOT7, ACP1, ACTG1, ACTL6A, ADD1, ADGRG1, ADGRL3, ADH5, AGT, AHCY, AHCYL1, AK4, ALDH7A1, ALKBH2, ANAPC11, ANAPC13, ANAPC7, ANP32E, ANTXR1, ANXA6, AP1M1, AP2B1, AP2M1, APBA2, APBB1, APBB2, APC, APEX1, APOO, APP, ARF4, ARF5, ARHGEF26, ARL2BP, ARL4A, ARL6IP1, ARL6IP6, ARMCX1, ARMCX3, ARNT2, ARPC1A, ASNS, ASNSD1, ATAT1, ATCAY, ATF7IP, ATP1A2, ATP1B2, ATP5F1A, ATP5F1B, ATP5F1D, ATP5MC1, ATP5MF, ATP5MJ, ATP5PF, ATP5PO, ATP6V0E2, ATXN10, ATXN7L3B, AURKAIP1, B3GALNT1, BAALC, BAD, BANF1, BBS2, BCAN, BCAT1, BCHE, BEX1, BEX2, BEX3, BICD1, BLCAP, BLVRA, BMERB1, BNIP3, BPGM, BRAT1, BRD3, BRD8, BRIX1, BSCL2, BSG, BTF3L4, BTG3, BUD23, BUD31, BZW1, BZW2, C11orf58, C12orf57, C19orf53, C1QBP, C3orf70, C8orf33, CADM2, CALD1, CALM3, CALU, CAMK2D, CAMLG, CAMTA1, CAPN2, CAPRIN1, CASC3, CASK, CASP2, CBX1, CBX3, CBX5, CCDC124, CCDC167, CCDC28B, CCDC82, CCDC90B, CCND2, CCNL2, CCT2, CCT3, CCT4, CCT5, CCT6A, CCT7, CCT8, CD151, CD24, CD320, CDC42EP4, CDCA7L, CDH2, CDH6, CDK16, CDK2AP1, CDK4, CDK6, CDKN2C, CERS5, CFAP20, CFAP298, CFAP36, CFDP1, CHCHD2, CHCHD3, CHD7, CHID1, CHLSN, CHMP2A, CHN1, CHPF, CHTOP, CIAO1, CIAO2B, CIAPIN1, CKB, CLASP2, CLDN12, CLIC4, CLIP2, CLIP3, CLNS1A, CLPP, CLU, CNIH4, CNN3, CNOT7, CNPY2, COA1, COA3, COA4, COA5, COPB2, COPE, COPS3, COPS4, COPS6, COPS8, COPZ1, COQ9, CORO1C, COX20, COX6A1, COX6B1, COX6C, COX7A2, COX7B, COX8A, COXFA4, CPNE1, CPNE3, CPSF6, CPT1C, CREB5, CRIP2, CRIPT, CRKL, CS, CSE1L, CSNK1E, CSNK2A1, CSTF3, CSTPP1, CTNND2, CTTN, CUEDC2, CUTA, CXXC5, CYC1, CYCS, CYFIP2, CYP51A1, DAG1, DBI, DCAF13, DCAF7, DCAKD, DCHS1, DCTN2, DCTN3, DCTPP1, DCX, DDB1, DDR1, DDX1, DDX39B, DDX41, DDX49, DDX56, DECR1, DENR, DGCR2, DGUOK, DHPS, DHX15, DHX30, DHX40, DHX9, DIABLO, DLD, DLGAP4, DLL1, DMTF1, DPF2, DPM1, DPP6, DRG1, DSCAM, DSEL, DSTN, DTD1, DTNA, DTYMK, DUSP12, DYNC1LI2, DYNC2I1, DYNC2I2, DYNLL1, DYNLRB1, DYNLT1, EBNA1BP2, ECH1, ECSIT, EDNRB, EEF1E1, EFEMP2, EGR1, EI24, EID1, EIF1AX, EIF1B, EIF2S1, EIF3I, EIF4E, EIF4G1, EIF4G2, EIF4H, EIF5A, EIF6, ELOB, ELOF1, ELP5, EMC4, ENAH, ENO1, ENO2, ENOPH1, EPN2, EPRS1, ERAL1, ERGIC3, ERH, ERI3, ESD, ETV1, EWSR1, EXOC4, EXOC7, EXOSC10, EXT2, EXTL3, EZH2, F2R, F3, FABP5, FADS2, FAM110B, FAM120B, FAM168B, FAM221A, FAM32A, FAM3C, FARSA, FARSB, FASTK, FASTKD4, FBL, FBXO21, FDPS, FEM1C, FERMT2, FEZ1, FIBP, FIP1L1, FKBP3, FKBP9, FLNA, FNBP1L, FREM2, FTO, FUBP1, FUS, FXYD6, FYN, FZD3, G3BP1, G6PC3, GABARAPL2, GABBR1, GADD45A, GADD45GIP1, GANAB, GAPDH, GART, GCSH, GDAP1, GDI1, GET1, GET3, GFAP, GGCT, GGH, GLCCI1, GLO1, GLOD4, GLT8D1, GMNN, GNAS, GNG12, GNG2, GNG4, GNL3, GNPAT, GOLM1, GOT2, GPI, GPM6B, GPR37L1, GPRC5B, GPS1, GPSM2, GRIA2, GRIA3, GRIA4, GSTA4, GSTP1, GTF2I, GTF3C1, GTF3C6, H2AZ1, H2AZ2, HACD3, HARS1, HAT1, HDAC2, HDDC2, HDGFL3, HDHD2, HDHD5, HIGD1A, HIKESHI, HILPDA, HINT1, HMGB3, HMGCR, HMGN1, HMGN2, HMGN4, HNRNPA0, HNRNPA1, HNRNPA2B1, HNRNPAB, HNRNPC, HNRNPD, HNRNPH1, HNRNPH3, HNRNPK, HNRNPM, HNRNPR, HOPX, HPF1, HSBP1, HSD17B10, HSDL1, HSP90AB1, HSPA13, HSPA9, HSPB1, HSPBP1, HSPD1, HSPE1, HTATSF1, IARS1, IDH1, IDH3B, IER3IP1, IFT22, IFT43, IFT52, IFT81, ILF2, ILF3, IMPDH2, ING3, ING4, INKA2, IP6K2, IPO9, ITGA7, ITGB8, ITM2C, ITPA, JAG1, JAM2, JAM3, JPT1, JUN, KANK1, KANSL2, KAT7, KDELR1, KDELR2, KEAP1, KIAA1191, KIDINS220, KIF1B, KIF21A, KIF3A, KIFAP3, KLC1, KLHDC3, KLHL7, KPNA2, LAMB2, LAMTOR5, LANCL2, LAPTM4B, LARS1, LDHB, LDLRAD3, LEPROTL1, LGALS3, LHFPL6, LIMA1, LMF1, LRP6, LRRC41, LRRC4C, LRRTM2, LRWD1, LSAMP, LSM12, LSM14A, LSM2, LSM3, LSM4, LSM5, LSM7, LUC7L, LUC7L2, LUC7L3, MAD2L2, MAGED1, MAGED2, MAGEH1, MAGI1, MAGI2, MALSU1, MAML2, MANBAL, MAP1B, MAP1LC3A, MAP3K13, MAP4, MAPK10, MARCKS, MARCKSL1, MATR3, MBOAT2, MCM2, MCM4, MCM7, MCRIP1, MCRS1, MDH1, MDH2, MEA1, MED10, MED24, MEIS1, MEST, METAP2, METRN, METTL1, METTL26, METTL2B, METTL3, METTL5, MFF, MIF, MKLN1, MLC1, MLF2, MLLT11, MMADHC, MOCS2, MORF4L1, MORN2, MPLKIP, MRFAP1, MRFAP1L1, MRPL12, MRPL13, MRPL14, MRPL15, MRPL20, MRPL28, MRPL3, MRPL32, MRPL36, MRPL37, MRPL4, MRPL42, MRPL47, MRPL50, MRPL51, MRPL9, MRPS14, MRPS21, MRPS24, MRPS26, MRPS33, MRPS34, MRPS35, MRPS6, MRPS7, MSANTD4, MSH6, MSI2, MSMO1, MT2A, MT3, MTCH2, MTHFD1, MTPN, MTX2, MYG1, MYH10, MYL6B, MYO10, NAA10, NABP2, NAE1, NAP1L4, NARF, NASP, NAXE, NCALD, NCAM1, NCBP2, NDFIP1, NDRG4, NDUFA11, NDUFA12, NDUFA13, NDUFA5, NDUFA6, NDUFA7, NDUFA9, NDUFAB1, NDUFB10, NDUFB11, NDUFB2, NDUFB6, NDUFB7, NDUFB9, NDUFC2, NDUFS2, NDUFS3, NDUFS4, NDUFS5, NDUFS8, NDUFV2, NEK6, NELFCD, NELFE, NFIA, NFIB, NFIX, NGRN, NHP2, NIPSNAP1, NIPSNAP2, NLGN1, NLGN3, NME1, NME4, NME7, NOC2L, NOL11, NONO, NOP56, NOP58, NOVA1, NPDC1, NPEPPS, NRBP1, NREP, NRSN2, NT5C3B, NT5DC2, NUBP2, NUCB2, NUCKS1, NUCLEOLIN, NUDC, NUDCD3, NUDT21, NUP107, NUP42, NUTF2, NXT1, OCIAD1, OCIAD2, ODC1, OLA1, OLIG1, OLIG2, PA2G4, PAFAH1B3, PAICS, PAIP1, PAM, PAPSS1, PARK7, PARP1, PARP2, PCBP4, PCDH9, PCDHB16, PCDHGB7, PCMT1, PCMTD2, PCNA, PCNP, PCSK1N, PDAP1, PDCD5, PDCD6, PDHB, PDIA4, PDIA6, PDLIM5, PDRG1, PDZD11, PEBP1, PEG10, PEMT, PFKM, PFN2, PGAP1, PGD, PGM1, PGRMC1, PHB1, PHB2, PHF14, PHGDH, PHLDA1, PHPT1, PHYHIPL, PID1, PIGF, PIK3R3, PILRB, PIN1, PIP5K1A, PJA1, PJA2, PKIG, PKM, PLAT, PLCG1, PLEKHJ1, PLOD2, PLPP3, PLPP5, PMP2, PMPCA, PMPCB, PNMA1, PNMA2, POLD2, POLDIP2, POLR2B, POLR2D, POLR2F, POLR2G, POLR2H, POLR2I, POLR2J, POLR2J3, POLR2K, POM121, PON2, POP7, POR, PPIL1, PPM1G, PPME1, PPP1CB, PPP2CA, PPP2R1A, PPP2R2B, PPP5C, PRAF2, PRCP, PRDX2, PRDX4, PRDX5, PRELID1, PRELID3B, PREPL, PRKDC, PRKRA, PRMT1, PRMT5, PRPF3, PRPF31, PRPF6, PRXL2A, PSAT1, PSD3, PSIP1, PSMA1, PSMA2, PSMA4, PSMA7, PSMB1, PSMB3, PSMB4, PSMB5, PSMB6, PSMB7, PSMC1, PSMC3, PSMC5, PSMC6, PSMD1, PSMD11, PSMD13, PSMD14, PSMD2, PSMD4, PSMD6, PSMD8, PSME3, PSMG3, PSPC1, PSPH, PTBP1, PTBP2, PTGFRN, PTK2, PTMS, PTN, PTOV1, PTPRS, PTPRZ1, PTS, PUF60, PWP1, PYGB, PYURF, QTRT1, RAB13, RAB2A, RAB3IP, RAB6A, RABAC1, RAD51C, RAE1, RAF1, RALA, RAMP1, RAN, RANBP1, RBBP4, RBBP7, RBFOX2, RBM10, RBM28, RBM4, RBM4B, RBM8A, RBMX, RBP1, RCN1, RCN2, RDX, REV3L, RFC4, RFTN2, RGMB, RHBDD2, RHEB, RHOBTB3, RHOC, RHOJ, RIMKLB, RNASEH2A, RND3, RNF24, RNPS1, RO60, ROBO1, ROMO1, RP9, RPAIN, RPL7L1, RPRD1A, RRM1, RSF1, RSL24D1, RSPRY1, RTL6, RTL8A, RTL8C, RTN3, RUFY3, RUVBL1, RUVBL2, S100A16, S100B, SACS, SAE1, SARNP, SBDS, SCAND1, SCD5, SCG3, SCG5, SCOC, SCRG1, SCRN1, SDC3, SDR39U1, SEC11C, SEC13, SEC61A1, SEC61B, SEC61G, SELENOW, SEMA5A, SEMA6A, SERBP1, SERF1B, SERPINE2, SERPINH1, SET, SETD5, SF3B2, SF3B3, SF3B6, SFXN1, SGCB, SGCE, SGTA, SHISA5, SHMT2, SIGMAR1, SKA2, SKP1, SLC16A1, SLC1A2, SLC25A4, SLC30A9, SLC35B1, SLC35B2, SLC35F1, SLC37A3, SLC38A1, SLC39A3, SLC39A6, SLC3A2, SLITRK2, SMARCA1, SMARCA4, SMARCB1, SMARCC2, SMARCD1, SMARCE1, SMS, SNAPIN, SNRNP200, SNRNP25, SNRNP27, SNRNP40, SNRPA1, SNRPB, SNRPB2, SNRPC, SNRPD1, SNRPD2, SNRPD3, SNRPE, SNRPF, SNRPG, SNRPN, SNU13, SOD1, SORBS1, SOX2, SOX4, SOX8, SPAG16, SPAG9, SPARC, SPARCL1, SPCS2, SPECC1, SPRED2, SPTAN1, SPTBN1, SREK1, SRI, SRP72, SRP9, SRPK2, SRPRB, SRR, SRRT, SRSF1, SRSF10, SRSF3, SRSF6, SS18, SSB, SSBP1, SSBP2, SSR2, SSRP1, ST7, STARD3NL, STIP1, STMN1, STMN3, STMP1, STOML2, STRAP, STXBP1, SUB1, SUCLA2, SUCLG1, SUGP2, SUMO1, SUMO2, SUN1, SUPT16H, SUPT5H, SV2A, SYNCRIP, SYNE2, SYT11, TAF6, TAF7, TAF9, TAF9B, TANC1, TARDBP, TARS1, TAX1BP1, TBCA, TBCB, TCAF1, TCEA1, TCEAL4, TCEAL7, TCEAL9, TCERG1, TCF12, TCF4, TCP1, TCTN1, TERF2IP, TFG, THAP5, THYN1, TIA1, TIMM13, TIMM17A, TIMM21, TIMM22, TIMM44, TIMM50, TIMM8B, TIMP1, TLE5, TMED4, TMEM106B, TMEM106C, TMEM147, TMEM14A, TMEM255A, TMEM263, TMEM59L, TMEM9, TMEM97, TMPO, TMX2, TNC, TNPO2, TOMM20, TOMM5, TP53, TP53BP1, TPGS2, TPI1, TPM1, TPST1, TRA2A, TRAF4, TRAP1, TRIAP1, TRIB2, TRIM24, TRIM37, TRIM9, TRIO, TRO, TSC22D1, TSFM, TSN, TSPAN13, TSPAN3, TSPAN7, TSPYL4, TTC3, TTYH1, TUBA1A, TUBA1B, TUBB, TUBB2A, TUBB2B, TUBB3, TUBB4B, TUBG1, TUFM, TWF1, TXLNA, TXN, TXN2, TXNDC17, TXNL1, TYMS, U2AF1, UBA1, UBAP2L, UBE2D4, UBE2E3, UBE2I, UBE2N, UBL5, UCHL1, UGDH, UNG, UPF3A, UQCR11, UQCRC1, UQCRFS1, UQCRH, UQCRQ, USP1, USP10, USP11, USP22, USP5, UTP4, VBP1, VCAN, VDAC1, VDAC3, VEZF1, VGLL4, VIM, VMA21, VPS25, VPS45, VPS72, VTA1, VXN, WASL, WDR18, WDR54, WDR6, WDR83OS, WLS, WSB2, WSCD1, XPO5, XPOT, XRCC5, XRCC6, XRN2, XTBD1, YAE1, YBX1, YEATS4, YIPF3, YTHDF2, YWHAE, YWHAG, YWHAQ, ZBTB20, ZC3H15, ZCCHC17, ZDHHC4, ZEB1, ZFR, ZKSCAN1, ZNF138, ZNF146, ZNF195, ZNF22, ZNF253, ZNF254, ZNF260, ZNF286A, ZNF3, ZNF302, ZNF43, ZNF460, ZNF462, ZNF493, ZNF512, ZNF532, ZNF559, ZNF568, ZNF626, ZNF664, ZNF680, ZNF84, ZNF91, ZNF92, ZNHIT1, ZNHIT3

Column: Table_4.XLSX-Downregulated_PCGs-Ensembl_ID
Caption: 192, respectively. In this validation data, we identified 1676 DEGs and 13 dysregulated lncRNAs (**Supplementary Table 4**)  Click here for additional data file
Genes (450): A2M, ABCG1, ACSL1, ADA2, ADAM28, ADAP2, ADCY7, ADPGK, ADRB2, ALDH2, ALOX5, ALOX5AP, ANKRD44, ANXA1, ANXA11, AOAH, AP1B1, APOBEC3C, APOC1, APOE, ARAP1, ARHGAP15, ARHGAP18, ARHGAP24, ARHGAP27, ARHGAP30, ARHGAP4, ARHGAP45, ARHGAP9, ARHGDIB, ARL6IP5, ARPC1B, ARPC3, ARPC5, ARRB2, ARRDC2, ASAH1, ATP6V1B2, AXL, B2M, B3GNT5, B4GALT1, BEST1, BHLHE40, BIN1, BST2, BTG2, BTK, C1QA, C1QB, C1QC, C1orf162, C3, C3AR1, C5AR1, C9orf72, CAP1, CAPG, CAPN3, CAPZA1, CAPZB, CARD9, CASP1, CASP4, CCR1, CD14, CD164, CD302, CD37, CD4, CD44, CD55, CD58, CD68, CD69, CD74, CD83, CD84, CDKN1A, CFD, CH25H, CIB1, CIITA, CLDN11, CLEC2B, CLEC7A, CMTM6, CMTM7, CNDP1, CNPY3, CORO1A, COTL1, CPM, CPQ, CPVL, CREG1, CREM, CSF1R, CSF2RA, CTSB, CTSC, CTSD, CTSH, CTSS, CXCL16, CXCL8, CXCR4, CYBA, CYBB, CYRIB, CYTH1, DAB2, DAZAP2, DBNDD2, DDIT4, DEF6, DENND3, DHRS3, DHRS7, DNASE2, DOCK10, DOCK2, DOCK4, DOCK5, DOCK8, DOK3, DPP7, DPYD, DUSP1, DUSP2, ELF1, ELL2, ELMO1, ELOVL1, EMB, ENG, ENPP2, EPB41L2, EPB41L3, ERMN, ETS2, EVI2A, EVI2B, F13A1, FCER1G, FCGR1A, FCGR2A, FCGR2B, FCGRT, FERMT3, FGD2, FGL2, FKBP5, FOSB, FPR3, FRMD4B, FTH1, FTL, FUCA1, FXYD5, FYB1, GAA, GADD45B, GBP2, GCA, GLDN, GLIPR1, GLRX, GLUL, GM2A, GNA13, GPNMB, GPR183, GPR34, GPR65, GPRIN3, GPX1, GRN, GSN, GSTO1, GYPC, HACD4, HAVCR2, HBEGF, HCLS1, HERPUD1, HEXA, HEXB, HLA-DRB5, HMOX1, HPS1, HSD17B11, ICAM1, ID2, IFI30, IFITM2, IFNGR1, IGSF6, IL10RA, IL13RA1, IL18, IL1B, INPP5D, IRF5, IRF8, ITGAX, ITM2B, JUNB, KCTD12, KLF4, KLF6, KLK6, LAIR1, LAPTM5, LAT2, LCP1, LGALS9, LGMN, LHFPL2, LILRB1, LIMS1, LIPA, LITAF, LMBRD1, LPAR6, LPCAT2, LPXN, LRRC25, LSP1, LTBR, LTC4S, LY96, LYZ, MAFB, MAG, MAL, MAN2B1, MANBA, MAP3K8, MARCHF1, MBNL1, MBP, MEF2A, MEF2C, MERTK, MFSD1, MGAT1, MGAT4A, MGST2, MIS18BP1, MKNK1, MOB1A, MPEG1, MPP1, MS4A7, MTUS1, MVP, MYH9, MYL12A, NABP1, NAGA, NAMPT, NCF1, NCF2, NFKBIA, NFKBID, NINJ1, NINJ2, NLRP3, NPC2, NPL, NR4A1, NR4A2, NR4A3, OLFML2B, OLFML3, OSTF1, OTULINL, P2RY12, P2RY13, PADI2, PALD1, PDK4, PECAM1, PFKFB3, PFN1, PICALM, PIK3IP1, PILRA, PIP4K2A, PLA2G15, PLAAT3, PLAAT4, PLAU, PLAUR, PLBD1, PLCB2, PLEKHO2, PLIN2, PLP1, PLSCR1, PLXDC2, POLD4, PPP1R14A, PPP1R15A, PPT1, PRDM1, PREX1, PRR13, PSAP, PSMB10, PSME1, PTAFR, PTGDS, PTGER4, PTGS1, PTPN6, PTPRE, PYCARD, RAB20, RAP1A, RASGEF1B, RASSF4, RBM47, REEP4, REL, RGS1, RGS10, RGS19, RGS2, RHBDF2, RHOG, RILPL2, RIN3, RNASE1, RNASET2, RNF13, RNF130, RNF144B, RNF149, RPL21, RPS6, RPS6KA1, S100A11, S100A4, SAMHD1, SASH3, SAT1, SCAMP2, SCIMP, SCIN, SCPEP1, SELENOP, SELPLG, SEMA4D, SEPTIN4, SERPINA1, SERPINB1, SERPINB9, SERPINF1, SGK1, SH3BGRL, SH3BGRL3, SH3TC1, SHTN1, SIGLEC10, SIGLEC14, SIGLEC8, SIRPA, SKAP2, SLA, SLC11A1, SLC16A3, SLC29A1, SLC2A3, SLC2A5, SLC31A2, SLC7A7, SLC9A9, SMAP2, SNCA, SOAT1, SORL1, SP100, SPINT2, SPOCK3, SPP1, SPTLC2, SQOR, SRGN, ST6GAL1, ST8SIA4, STAB1, STAT6, STING1, STK17B, STOM, STXBP2, SUSD6, SYK, SYNGR2, SYTL3, TAGAP, TBXAS1, TCIRG1, TF, TGFBI, THBD, THEMIS2, TLR1, TLR2, TLR4, TLR7, TM6SF1, TMBIM1, TMC6, TMEM109, TMEM119, TMEM144, TMEM176A, TMEM176B, TMEM63A, TMSB4X, TNFAIP3, TNFRSF14, TNFRSF1B, TNFSF13, TNFSF13B, TPCN1, TPM3, TPP1, TPT1, TREM1, TRIM22, TRIM38, TSC22D3, TSPO, TTYH2, TYMP, UBA7, UCP2, VAMP3, VAMP8, VSIR, WASF2, WIPF1, ZFP36, ZFP36L1, ZFP36L2, ZNF331
